Paper: PMC13776218
Gene lists read by software from the paper's tables and supplementary files (Rummagene). Names were converted to human gene symbols, whatever the organism studied; row order is not kept.

Column: 12931_2026_3844_MOESM10_ESM.pdf-0-TP53
Genes (30): XIRP2, RYR2, FAT3, KRAS, ANK2, ERICH3, MUC17, KEAP1, CSMD3, DNAH9, ZNF536, TTN, PCDH15, USH2A, NPAP1, ADGRG4, MUC16, NAV3, ADAMTS12, APOB, COL11A1, FLG, CSMD1, PAPPA2, ZFHX4, LRP1B, SPTA1, RP1L1, TNR, PCLO
